Paper: PMC6570483 (part 1 of 2)
Gene lists read by software from the paper's tables and supplementary files (Rummagene). Names were converted to human gene symbols, whatever the organism studied; row order is not kept.

Column: elife-45205-supp2.xlsx-Blad1-Unnamed_1
Caption: Next, we performed label-free quantification on the nucleolar proteome in untreated and heat shocked K56**2**  Label-free quantification of proteins detected in nucleoli from untreated and heat shocked K562 cells (exp 2).Table contains LC-MS/MS data, and label-free quantification data of identified proteins in nucleoli isolated from untreated and heat shocked K562 cells (experiment 2)
Genes (1818): AP2B1, SMARCB1, ARF1, CDK11B, EIF2B5, PFKP, BRAT1, HNRNPA1, RPA2, G3BP2, RFC4, PHB1, DDX41, OLA1, CLIC4, RPA3, RPS11, KIF2A, FSAF1, SNRPD3, SMC3, SSRP1, GTPBP4, PFN1, PHC2, CWC27, MATR3, FARSB, SET, TARDBP, SF3B1, LMNA, DNM2, INTS9, VPS35, HMBS, RBM25, NCAPG, SAP30, EIF4A3, POLA2, DHX37, DUSP11, HSPB1, SNAP29, PDCD2, DUS3L, PSMC5, CWF19L2, PNKP, SHMT2, DCUN1D5, SDHA, NRDC, ZNF146, SART1, ATAD3A, LSM3, MPHOSPH6, RPS3, SAP30BP, PRP4K, PHGDH, CT45A10, RPL13A, USP3, PSMD12, ANLN, FAF1, YOD1, ELL, SLC25A11, NUP210, SARNP, H4C1, SRM, KPNA4, RPS2, DNAJC8, SUGT1, AAMP, RPL37A, TCERG1, RPL19, KRR1, HNRNPH3, PRMT5, PBX2, UBE2S, NMD3, RAD23B, RPRD1A, GTF2F2, EBP, CKAP2L, UPF3B, HNRNPUL2, EIF3C, RPS12, EIF5A, RPL36, PSMD14, RYBP, TSN, RTN4, CAPZA1, SUZ12, TPI1, PUS7, CCAR1, IK, CCT4, PSPC1, IARS2, CPNE3, CORO7, CIRBP, ETFA, DNAJB1, HNRNPAB, HDAC1, SEC63, PPP1CA, EIF1AX, PSMB2, RPL32, JMJD6, GATAD2B, NAP1L1, EIF2D, SPCS1, METAP1, RAB1B, PGAM5, GPATCH4, RMP64, YARS1, CHLSN, PML, CSTF3, SPI1, PLEC, TIMM50, RBM7, RAE1, IMPDH2, PPWD1, OGFR, PABPN1, IPO4, CDYL, GATAD1, MAPK1, XPO7, RPL26, BOLA2, HBS1L, PTGES3, FBXO11, ATP6V1H, BMS1, TUBA1C, HYOU1, CENPI, SSR1, SUGP2, KDM1A, POP1, HMGCS1, ZFR, ARPC3, PRPF40A, RIOX2, PKP3, EIF4A2, DDX52, HNRNPUL1, CALR, SUN2, SSR4, EIF3I, AGK, POP4, TRRAP, CTTN, INTS14, ATP5PO, EXOSC9, TRMT6, CCT6A, MVK, ADSS2, RAC2, NLE1, PAK2, HADHA, NUP133, SBDS, WDHD1, INTS5, KIFC1, CANX, ILF3, GATAD2A, PRDX6, WRN, MFAP1, TSLIG3A, GNL3, EIF4A1, NAP1L4, HDLBP, SULT1A1, RB1, LRRC47, DDB1, MSH6, ABCF1, ZNF512, ANXA5, PSMA3, NAA15, NUDCD2, NIP7, ZNF701, THOC1, NPM3, HOXB9, NUP98, POLDIP3, WRNIP1, RSU1, EIF4H, POLR2B, CMTR1, IFI16, OPA1, SLIRP, SAMSN1, RPS27A, MOGS, SNIP1, PPP2R5C, WDR70, PRPF19, TUFM, GTF3C1, TP53BP1, MAPRE1, THOC3, EEF1A1, RBM3, EED, PSMD11, PGM3, NAT10, PELP1, CIZ1, TCEA1, RPS15A, LMNB2, TOE1, STRBP, KRT2, VCP, URB1, PYCR1, U2SURP, BCAP31, SRPRB, RPL34, EIF2B2, AKR1A1, DHX9, PRPF3, SNRPN, CDC45, CMPK1, MACROH2A1, ESD, DTYMK, RAD21, TPX2, TNPO2, LGALS1, NELFB, SAGE1, CCT7, BMI1, GTF2E2, ARID3A, RPS7, RIOX1, CAP1, SMC5, ATM, ZNF629, ADAR, NUP62, PWP2, UTP15, GALE, KIN, ANXA11, TRIM25, ILK, OAT, KRT9, ASNS, HNRNPC, SIN3A, ECI1, RBM27, SLBP, ATP5F1C, C12orf43, ATP2A2, DDX6, GANAB, YY1, EIF4G2, RPS9, ORC2, COPE, STRAP, SMC6, HAT1, FH, ZNF579, DOCK11, MAK16, SNRPA, GMPPA, COPZ1, GRHPR, KHSRP, SSB, SSBP1, EXOSC7, HADH, CHAMP1, HAX1, TRIP6, TERF2, CLNS1A, RPF2, TTF1, SF3B2, GTF2H4, MAP7D1, NOP2, CENPC, DNAJC2, LYPLA2, YWHAE, AFF4, SLTM, TAF15, MAPRE2, SERPINH1, SRPRA, NKRF, RPL8, PDIA4, HIC2, SMARCD2, CWC22, CSE1L, SPAST, PDCD6, CHD1L, XRN2, UNC45A, RSBN1, CEBPZ, STAT1, GAR1, MBNL1, DHX33, DDX42, GTPBP1, COPA, MT-ND4, ADH5, THRAP3, LMAN2, H2BC21, XRCC1, RPS25, DHFR, NUDT4, HNRNPD, SUN1, ARPC1B, ARHGEF1, NDUFA9, UBA2, ZNF184, VIRMA, IGF2BP3, PSMC4, PHB2, SRP14, CAPNS1, ATP5F1A, STOML2, SF3A3, MDH2, PTBP3, TMEM43, PARP1, NCAPD2, MEPCE, XPOT, RBM34, CHD2, RBM17, WDR89, PSMB3, RCC2, CBS, FCF1, ACTB, RBM19, DDX3X, CENPB, POLR1E, TOP2A, EZH2, STAG2, ABT1, DDX31, SEC22B, DDX51, LAP3, TUBB8, ALDOA, XRCC5, FHOD1, CENPQ, SART3, PPIA, RPL26L1, AFG2A, UTP18, PRMT1, HADHB, GLRX3, TUBB, QRICH1, RPS17, ZC3HC1, NSUN5, SNRNP200, CS, ADNP, CCDC59, HLTF, TIPRL, YWHAZ, DARS1, LBR, FLNA, POLD1, PCNA, NOP53, TERF2IP, RUVBL1, PHF6, POLR2L, IGF2BP1, MAGED2, PDCD2L, RPL27, UBA6, KARS1, RRP36, DNAJA3, EIF3D, PABPC4, ATIC, SLC25A13, ILF2, VTN, MYBBP1A, RNH1, PRPS1, CKAP5, PAICS, ANXA2, RTF1, NASP, ANP32A, GLYR1, TRIP13, YBX1, EIF5, BCLAF1, SAR1A, FASTKD4, WDR75, TRIM33, GSTP1, CCT8, DDX54, CENPT, EXOSC2, UHRF1, PSMC3IP, NSA2, VASP, EXOSC8, H2AC20, PDS5B, CTR9, RBM14, SEH1L, PSMC3, SFXN1, HDAC2, DMAP1, HSPA9, DDX24, HSP90B1, ENO1, GRM1, NBN, NAMPT, CDK2, NOSIP, ZC3H18, TXNRD2, STAU1, PPM1G, KIFBP, NOC3L, STAT5A, METTL16, SNRPB2, ACTR1A, DDX47, IPO5, EHD1, HBZ, TPR, MORC2, UPF1, CHERP, NDUFS1, NSDHL, HNRNPM, PDCD6IP, DAZAP1, DDX46, UBXN1, RPL4, RPS10, C19orf47, NGDN, TBL3, CAPN7, HMGB2, INCENP, ERCC3, NSF, PPHLN1, POLR3B, MCM4, IQGAP1, MTREX, RAN, POGZ, AARS1, LDHA, PSMD1, TMEM33, HASPIN, TSLIG3B, KPNA6, U2AF2, SNU13, SCML2, SCAF1, PPIL4, MAP4K4, MED23, TLN1, MDN1, HELLS, RNF40, UQCRFS1, DNAJC7, GPKOW, DMD, LRRC59, HSPBP1, TNPO1, TUT1, DDX50, CSTF1, UCHL5, RPS6KA3, SMCHD1, HNRNPU, DDOST, MYL6, ACTN4, UAP1, ZC3H13, ANXA1, TAF1C, RFC2, DDX1, SDF2L1, PAK1IP1, GTF2H1, EEF1B2, RPS4X, TSR1, PRDX2, EXOSC3, CSTF2, FASN, RNF20, TCP1, EXOC4, PPP2R1A, SEC61A1, MVD, COPG2, WDR74, SEC13, GTF2H3, DNAAF5, YWHAH, NDUFA10, FLYWCH1, CTDSPL2, TENT2, ACLY, UTP14A, ILKAP, RSL1D1, TKT, PINX1, SAP18, HBB, CSDE1, ZRANB2, KAT7, STAT3, CDKN2AIP, FUS, ATP5F1B, POLR2E, CFAP20, PTBP1, NPM1, WDR5, SF1, PRPF31, SMU1, SPC24, VDAC2, TRNT1, YWHAQ, KIF18A, NOP56, CHORDC1, TK1, PSMC6, MTHFD1, RBMX, RRP15, NSD1, DKC1, CYC1, RPS3A, LEO1, XPO1, LIG1, PGK1, TELO2, ELAVL1, CCT2, STXBP1, RTRAF, SPOUT1, WDR46, ELOC, DAXX, ARCN1, NUP54, RPL6, KIF2C, BAZ1A, PFKL, MCM7, TNIK, PFAS, ZNF436, FLNC, RIF1, PPIG, TBPL1, SRSF5, CDK7, TBL1XR1, MED14, STIP1, IARS1, EXOSC5, RPS29, CCNH, PPIH, SLC25A3, CELF2, YWHAG, KPNA2, ZCCHC9, KHDRBS1, FRG1, ERCC6, TUBA1B, NQO1, ACIN1, AKR1C1, NOP16, VDAC1, ARHGAP19, UTP25, TIMELESS, PSMA4, SF3A1, PLK1, NCAPH2, DDX49, PNMA8A, RPF1, COIL, LETM1, MYL12A, TCOF1, RPL18A, KRT1, DDX27, PARP2, NUP93, LRRC41, RING1, ZNF638, DCXR, BTK, TPT1, TMX1, LDHB, NKAP, WAPL, BYSL, MCM2, QNG1, PTRH2, CD2BP2, CENPU, RBBP4, GSTK1, BRPF1, PSMD7, SNRPD2, THOC5, NUP214, BRD2, BAZ1B, LIG3, HPF1, TMEM209, TONSL, BLVRA, INTS3, SRP54, ATP6V1C1, NCBP3, THUMPD1, CISD2, UTP3, MBD3, LONP1, CPSF3, GAPVD1, MAPK14, GRAP2, RPL28, COPG1, SRSF10, HACD3, TP53RK, SP3, SNX9, KIF4A, NUDC, CLTC, RPL17, RPS24, PAFAH1B3, TRIM28, PPIL2, PPP2R1B, RPL7, PRKAG1, YLPM1, CXXC1, RPS6KB2, SEC23A, RPL7L1, NSUN2, SEC23B, RCL1, TRMT112, RPL12, HMGA1, ORC3, H3C15, RPL3, POLR1G, AKAP8L, APEX1, POLE, SMARCAD1, KRT19, RRP1, PDS5A, PCBP2, PSMB1, ELOA, APTX, SF3B3, HSPA6, EIF3B, DYNLL2, RHOG, PRPF4, NUP188, CTNND1, MRE11, TARS1, HBG1, SCAF4, LMNB1, STT3A, MAPRE3, MOB1A, ARHGDIA, NAPA, DDX56, SF3B4, LMAN1, MORC3, BRD4, GFPT1, ZCCHC17, WDR12, RECQL, IDH3B, MKI67, DDX10, PSMG1, CPSF7, EBNA1BP2, CMBL, PCF11, BUB3, ZNF24, TTLL12, TOMM40, FLNB, URB2, ESRRA, CKB, EPRS1, SAFB, PMPCA, TFRC, PICALM, MCTS1, AASDHPPT, PDLIM5, ABCE1, SMC2, FDFT1, MBOAT7, VPS26A, ALDH1A2, RPSA, PRPF38B, ST13, SRRM1, KIF22, HNRNPH2, PRC1, TRA2B, INTS11, TGM2, RANGAP1, DDX18, CAD, PSMD2, NUP153, ZEB2, CUL4A, RO60, PSIP1, HTATSF1, CDK5, CDK5RAP3, CENPV, RPL15, HSD17B10, OGDH, DDX55, PPP2CA, EIF2S1, IMMT, NOLC1, CYB5B, CACYBP, GIPC1, PRIM1, STXBP3, NVL, RPL35, ZFP91, PYCR2, IWS1, NTPCR, HSPA1B, SRRM2, SMPD4, KDM2A, USP39, YTHDC1, TENT4B, KRT8, CPSF2, CCNA2, SENP5, HSPD1, SUPT6H, ALDH5A1, RAB10, PDIA3, CUL1, DHX16, DIAPH1, RRP9, SUPT5H, NAPG, ANP32E, PPIL1, MAD1L1, DEK, SMC1A, USP14, GOLPH3L, FKBP4, BUD31, WDR76, LARS1, MLEC, AQR, CLASP2, ATR, NUP37, NANS, ATL3, BRD9, CDCA8, GNL3L, HSPA8, XPO5, C8orf33, SMARCC2, GAPDH, FKBP8, HSPA5, AKAP8, EIF4G1, RRP8, ING3, NOP10, SEC11A, UQCRC2, PLRG1, PUS1, AAAS, HCFC1, CRYZ, GTF2I, PGD, PARN, IMP4, UBLCP1, NOL12, NDUFV1, NOL6, KAT8, TOMM34, H2AZ2, BRD7, ADK, FBLL1, MECP2, SNRPE, API5, TSEN15, EIF3K, WDR36, DNMT1, BMP2K, GRWD1, NUP58, CHTF8, LAS1L, RBM42, CTCF, RPL21, SGTA, DDX5, UQCRC1, BOP1, CACTIN, NXF1, RPL9, ABCF3, GSTO1, PUM3, RRS1, CTNNBL1, DCAF13, SNRPD1, MPP1, SRSF11, RPS14, ZCCHC8, CPSF1, PIP4K2A, HNRNPF, P4HB, CCT5, CDC73, VARS1, POLR1F, H1-4, UBA1, HNRNPA0, BAG6, SNRNP40, MED1, USP48, BZW2, GTF2F1, ARRB1, ACO2, MAGEC2, EPB41, VEZF1, COMT, DDX39A, KPNA1, PPP2R2A, GFM1, TSNAX, ACAT1, EXOSC6, NOM1, NOL8, TOPBP1, CBX1, PRKCB, PPP1CC, TIMM44, ELF1, EXOSC1, EWSR1, NOP14, FANCD2, ATP5PD, RPL11, NCBP1, TXNL1, CFL1, SF3A2, IPO9, PCMT1, ATP5MG, TDP2, LRRC40, NDC1, SERBP1, TOP1, RALY, LRPPRC, IPO11, POLR1A, RACGAP1, PSMA7, RUVBL2, TUBB4B, EIF3G, PPAN, PSMD8, ANAPC7, FRA10AC1, ZNF451, ARL1, TRIM41, WDR82, RPRD1B, PGPEP1, FUBP1, NOP58, SMARCAL1, PGAM1, AIFM1, NOL9, SYNCRIP, THYN1, SMARCC1, DHCR7, CENPP, CBFB, GTF3C2, IDI1, MTCH2, RPS18, DIMT1, SLC25A5, RPS20, FXR1, VPS29, FYTTD1, SEC61G, NUP107, ESYT1, SSU72, DENR, PTPN23, BCCIP, EPPK1, KIF5B, RANBP1, STXBP2, PPME1, PSMD5, RFC5, CDC5L, KRT18, UBR5, HDGFL2, NUSAP1, MTA2, NOL7, EIF1, NOC2L, CCNK, TOR1AIP1, RRP12, SCFD1, EFTUD2, PPP2R5D, AP3D1, RBM10, OGFOD2, NRF1, PPID, ERLIN2, RPL10, ERCC2, NCAPD3, ACSL3, GMPS, MACROH2A2, CPSF6, NHP2, NSD2, DYNC1H1, PRKRA, TMEM14C, BCAS2, TMOD3, DIS3, TUBG1, CCDC137, RTCA, H2BC14, RFC3, RHOC, SRSF9, CDK1, PUF60, OXSR1, CPNE1, RPL38, RCC1, EEF2, CSNK2A1, RPL29, ZNF100, BUD13, SPEN, RBM5, TNPO3, USP9X, CCNL2, LYAR, FAM50A, RPL35A, UBTF, ECH1, YWHAB, SUB1, DNAJC9, EIF6, NUP205, USP7, TAF2, PHF8, SMARCD1, ACTR2, NARS1, NUP160, PAF1, MSH3, RARS1, EZR, HBE1, RAD50, NUB1, PCBP1, PES1, FBL, CCDC71L, RNGTT, CYB5R3, RBM8A, CIAPIN1, SRFBP1, PSMB7, OTUB1, RPP40, SON, MORF4L1, TTC27, NMT1, PSMA5, SNX3, GPI, PSMD6, MNAT1, GET3, RPS13, UTP20, RRP1B, GLO1, PRKCI, AKR1C2, LARP1, HSPA4L, H1-2, RPS6, MYC, PPP1CB, CTPS1, GTF3C3, DPF2, EIF3F, DLAT, RPL14, ACTC1, TMA16, BZW1, EIF5B, USP15, HNRNPH1, RRM1, ARHGEF2, TALDO1, EIF3H, PRAME, MTX1, DDX39B, SNRNP70, EIF3A, RPN1, SMARCA4, XRCC6, NUBP2, HMGN2, GART, H1-10, RAP1B, WDR18, NIPBL, CDCA5, RBM12, PLG, RNF169, FDPS, CLIC2, NNT, CSNK2B, SNRPA1, GSPT1, H1-5, RPN2, RRP7A, HSPE1, MSN, MLLT1, HK1, MOV10, PSMA6, BLM, BLVRB, SUMO2, HP1BP3, RAB5A, RBM28, ALKBH5, WBP11, QKI, UBR4, ATXN10, SF3B5, MTX2, ARHGAP1, ZMYM4, AFG2B, SUMO1, NONO, OARD1, EIF3M, KDM3B, EIF2B3, ACBD3, MPHOSPH10, INTS1, UBAC1, RACK1, APOBEC3C, UBE2N, SEC31A, TFAM, CELF1, PDXK, IPO7, ATP2A3, NIFK, RAD18, NSMCE1, LRWD1, BAZ2A, SMAD3, GALK1, RPS15, SRP68, SACM1L, IMP3, RPS23, SRP72, NELFA, SFPQ, NELFCD, NTMT1, SKP1, CCNB1, HNRNPDL, RFC1, CHCHD3, NUP43, DDX19A, MED15, DHX8, PHIP, PA2G4, HMGB1, TXNDC9, PSMD13, WEE1, SKIC8, CBX5, RANBP2, GOLGA2, RPL22, RECQL5, PPP1R8, CHD1, UBE2L3, RPP30, KRT14, RBM6, KRT10, NUMA1, KPNB1, PREP, FUBP3, GLUD1, AP1G1, NUP155, DNM1L, SRSF2, ARID2, LCP2, MRTO4, RBBP7, PSMA1, U2AF1, DHX15, PRKDC, HNRNPR, AK6, CDC34, ATAD2, MAP2K7, CCT3, OSBP, PBRM1, GTF3C5, CSNK2A2, PSMC1, UBE2I, ELAC2, RNPS1, CLIC1, HBA1, HNRNPA3, RPA1, NMNAT1, IDH1, ETFB, NCAPH, SLU7, IFT25, MCM5, ORC5, PI4KA, RPP38, CBX3, DNTTIP2, RPL13, ARPC4, SRSF7, EEF1E1, HEATR3, RNASEH2B, TUBB2A, ARPC2, EEF1G, DDX21, HSPH1, SENP3, DNAJB6, WDR43, FBXO6, SAMD1, EMD, AFG3L2, ZC3HAV1, MT-CO2, COPB2, EIF3L, SRPK1, ACOT7, ATP5PB, ARF4, GTF2H2, BRD1, MLH1, MMS19, PSMD3, KIF23, FIP1L1, GOLPH3, GTPBP2, PSMC2, ACSS2, CMSS1, LANCL2, CTBP1, WDR1, ZNF574, DNAJA2, PSMA2, RTCB, CRKL, ARID1A, EIF2S2, ERICH1, PRDX1, SMARCE1, PCK2, CFAP298, UTP4, RPL31, RPL18, KRI1, DNAJA1, CRNKL1, EEF1D, TEX10, FERMT3, RAD17, APRT, ORC1, THOC6, MPDU1, EIF2B4, STK26, DYNC1LI1, MAZ, MCM6, RPS16, MBD4, RBM39, CYFIP1, AHCY, USP36, GCN1, EIF3E, C1QBP, RPL24, EXOSC10, AHCTF1, PIP4K2C, PPM1F, KPNA3, CORO1C, RPS8, LUC7L3, ECT2, ZC3H4, CYCS, FDXR, PPIP5K2, FKBP5, RXRB, BCL2L13, COASY, MT-CO3, CHTOP, RAVER1, CENPN, CHD3, COPB1, PRPF8, ASH2L, AAR2, PDCD11, CAND1, FEN1, G3BP1, THOC2, TRAP1, RPL23A, SATB2, LLPH, PNO1, NUDCD1, RNASEH2A, PDLIM7, DDX17, RIC8A, G6PD, CCDC47, LENG8, DRG1, KNOP1, HGH1, SNRPG, SRSF1, AURKB, GTF2E1, USP5, TFIP11, TUBA1A, ATP6V1E1, NOP9, PAXBP1, TIA1, DLD, STAT5B, TAGLN2, TOMM70, RBM22, PDCD4, VDAC3, RBM4, POLR2A, CORO1B, SLC25A6, TYMS, HSP90AB1, BTAF1, ESS2, HDAC6, GOT2, SRP9, TMEM214, TTI2, DNAJC21, ESCO2, ABCF2, AATF, POLR1B, NUDT21, HMGN4, BRIX1, DECR1, ESF1, FANCI, POLD3, SMC4, MCM10, EMG1, HEATR1, SND1, SURF4, MAP2K1, SDAD1, PPA1, DPM1, PCYT1A, NUP85, ACOT13, SPTY2D1, IRF2BP1, LIN28B, UTP6, HSD17B4, ACADM, PRPF38A, GCLM, TUBB4A, CBX2, MCM3, RPL27A, TECR, PTPN1, SURF6, SRBD1, MAGEB2, VAPA, ZNF326, RBM33, MDC1, ATP6V1A, ACTR3, NDUFS3, HJURP, UCHL3, XAB2, CISD1, PRKAR1A, RPL5, ANP32B, ALDH9A1, XPO6, USO1, AP2M1, TIAL1, DHX36, ZNF687, CSK, PBK, ZNF207, CCAR2, ECPAS, TBCE, ACACA, SBSN, ZC3H3, PNN, PRPF6, POLA1, PELO, MEN1, EEFSEC, POLR1C, UTP23, BAG2, EIF2S3, TMED10, PRDX3, ISG20L2, SUMO3, NCAPG2, VAT1, TPMT, HNRNPL, RPS27, EIF2A, SYMPK, RPL30, WDR48, TRA2A, TRIP12, ATP5MF, RBM15, LSM2, ZC3H11A, PPIE, NOL10, RNPEP, PPIB, PDIA6, RPL10A, SLC4A1AP, ACTL6A, CDK12, UFD1, HNRNPK, RPL23, DHX30, AP2A1, SMARCA5, NPLOC4, RPS19, FTSJ3, RPS19BP1, SLX9, SEC24C, PKM, GNL2, EXOSC4, MSH2, POLR2H, RPL7A, TRMT1L, WDR77, FSCN1, SAMHD1, HNRNPA2B1, VRK1, RPS5, MPC2, C1orf35, NELFE, RPS28, HNRNPLL, ZMPSTE24, ALYREF, TOP2B, CMAS, STUB1, MTF2, ZNF622, NOL11, NOC4L, FARSA, SMNDC1, ORC4, ETF1, GNL1, PPP4R3B, CKAP2, PWP1, ZMYND8, HSPA4, XPC, LUC7L2, WDR55, MAGOHB, PRIM2, CHD4, RPLP0, IDH2, HSP90AA1, RBM12B, AIP, HUWE1, TRMT5, TRMT2A, SUPT16H, DHX38, TMPO, AHSA1, MAGEB1, USP34, PABPC1, MAP4, CNDP2, TUBB6, ACSM3, VIM, UTP11, WARS1, CCDC86, UBXN7, IDH3A, SNX1, SRRT, LARP7, SLC25A1, CDK9, TLK1, REXO4, ELOB, APOBEC3B, PIGT, RCOR1, ZCCHC7, NSMCE4A, DDX23, POR, WDR3, LTV1, PCID2, SAE1, NUCLEOLIN

Column: elife-45205-supp1.xlsx-Blad1-Unnamed_1
Caption: the nucleolus after HS and six depleted proteins (Figure 3A, Figure 3—figure supplement 2A, **Supplementary files 1**)  Label-free quantification of proteins detected in nucleoli from untreated and heat shocked K562 cells (exp 1).Table contains LC-MS/MS data, and label-free quantification data of identified proteins in nucleoli isolated from untreated and heat shocked K562 cells (experiment 1)
Genes (1269): SART3, ERCC3, RCC2, RBMX2, TIMM44, CCT6A, PDCD11, CSE1L, ESRRA, RBM25, PPM1G, SMARCC1, PSMC3, SAP18, UTP18, EXOSC9, ECPAS, CWC27, NKRF, DNAJC8, RPP30, OPA1, IMP4, MBD3, ARPC4, RPL7A, FLNA, PPIA, EBNA1BP2, USP14, RBMX, RNGTT, RPF1, ATIC, PNO1, ATP5F1A, TRMT2A, RPL23, DNM2, MAPRE1, NOP53, EED, SMARCAL1, BLVRB, MBD4, SKIC8, GSTO1, KPNB1, ZC3HC1, PSMD6, RPN1, LBR, RPS24, DIMT1, DHFR, HNRNPH1, GTF3C2, SPC24, IMP3, WBP11, H1-3, CCAR2, UQCRC2, ZBTB48, MAGEB2, EIF2S1, SSRP1, XPC, HSPD1, SLC25A6, PRPF6, ECH1, SRRT, EMG1, COPG2, GRWD1, FCF1, VDAC2, RPS13, RCL1, RBM12B, CDKN2AIP, NOL6, KIFC1, NUMA1, HSP90AB1, THYN1, CELF1, CWC22, SENP5, YWHAE, KIF22, VASP, GTF2F1, CXXC1, HSP90B1, MAGED2, HLTF, GTPBP2, TTF1, RPS27A, GPI, NELFE, NOP58, MTF2, BRD2, CDK11A, RPL5, EXOSC5, NELFCD, DDX3X, DDX27, ANP32A, EIF4A1, CENPN, WAPL, DDX17, GMPS, MACROH2A1, RAN, RBM34, CENPT, XPO1, DDX46, CAPNS1, PRC1, PPP4R3B, CTDSPL2, ABCE1, PWP1, LTV1, RECQL, NOSIP, ESF1, RPL27, DGCR8, ZNF451, CFL1, AARS1, IMPDH2, EXOSC10, GNL3, PSMD13, YWHAH, RPL30, BTK, RPS6, RPL13A, RIOX1, XRCC1, RPS20, PCNA, GOLPH3, PRP4K, PTPN1, TLN1, THOC5, DHX38, NUP133, TOP2B, FBLL1, BRPF1, HNRNPLL, UFD1, DARS1, PRPF8, PSMB3, IPO5, GLYR1, PINX1, FARSA, HADHB, MSN, ARPC1B, ZCCHC9, PRPF4, NSMCE4A, HTATSF1, RPL4, DDX49, WDR3, PSMC1, PHF8, SUPT5H, LMNB1, RPA2, FUS, KNOP1, CHTOP, MPHOSPH6, WDR70, PSMA1, PSMD3, RBM4, RPRD1B, SNX3, EIF2S3, SNRPN, SERPINH1, PTBP3, PFKL, LRPPRC, AFF4, PDS5B, H2AC20, KARS1, TNPO1, WDR18, LAS1L, ZFP91, PGK1, HMGB2, CCDC71L, MDH2, SRSF9, ZCCHC17, PRPF40A, POLR1G, DYNC1H1, CPSF6, ANXA1, RPL32, BRD9, NCAPG, DHX30, NUP85, GTF3C1, RNF169, HYOU1, MAK16, SNRNP70, SSB, RBM27, NOP2, BMS1, C1QBP, POLR1B, RPS2, CCT2, KDM2A, TSR1, SHMT2, GTF3C3, CCDC137, EIF6, AKR1C1, YTHDC1, MED25, EIF3I, HNRNPK, RPS7, RPS3A, SARNP, MNAT1, WDR76, NOC3L, PSMA7, RAD23B, YBX1, PA2G4, CDC73, SUMO3, PPP1R8, CTCF, RPN2, DAZAP1, SNIP1, CHD1, PHB1, HNRNPH2, MSH2, LYAR, PSMC4, EXOSC8, MORC2, BUD31, GCN1, DNAJA1, MAZ, CTR9, NUDCD2, AFG2B, PCID2, ACTA1, TOMM40, BLM, PNMA8A, KAT7, BAZ2A, CMBL, CENPQ, G6PD, NOL9, UTP4, WDR75, CTPS1, NUP93, SMC2, TRAP1, NCBP3, PRDX6, DDX21, CRYZ, HADHA, GFPT1, GFM1, MCM3, POLR2H, DCUN1D5, CLIC1, ATAD3A, RNF2, GLRX3, GCLM, GSTP1, RPL8, PPP2R2A, STAT5A, OGFOD1, PUF60, ILF2, MATR3, CKAP2, PSMC2, RING1, RPL38, ETFB, TRMT1L, MSH6, JMJD6, NIFK, RIF1, RAD18, SART1, MYL6, FSCN1, SF3B3, DNTTIP2, SF3B2, POLB, SSBP1, RMP64, EIF5A, RPL28, DNMT1, ANXA5, YWHAQ, EIF2B3, PAFAH1B3, CTNND1, NIPBL, TARDBP, TUFM, RPL12, FLNC, WDR1, MTA2, ACADM, CT45A10, PRPF19, GATAD2A, RPS9, ERICH1, ZNF326, EIF3E, XRN2, NUB1, RARS1, LAP3, NOP9, HNRNPR, ELL, PSMC6, BAZ1B, TRIM28, SLU7, SMC4, UQCRC1, FRG1, USP39, PCBP2, USP7, DEK, DDX5, RPS14, RPL31, CKB, CAND1, DDX41, NUDT21, TUBA1C, SLC25A1, RRP36, USP36, TPR, NUCLEOLIN, TOE1, ABCF2, TOMM34, HSPA9, TRMT5, WDR89, TCERG1, RPL23A, PDIA6, ENO1, ASNS, PRKDC, HNRNPDL, SNRPA1, CMTR1, WDR36, KRI1, BUD13, SNU13, SYNCRIP, VRK1, DLD, PUS7, SUPT16H, XAB2, RPS28, PAICS, CCT4, MCM6, SYF2, PSMD7, KIN, H1-10, KRR1, CRNKL1, RAE1, TOP2A, SNRPB2, PUM3, CHD1L, CELF2, PELO, BRD4, TUBB4B, SRP9, PRPF38B, GPATCH4, RPSA, LMNA, FXR1, IPO7, SRP14, ELAC2, PSMC5, API5, MAPK1, RBM8A, KPNA2, PRIM2, NOL10, FERMT3, ABT1, TRA2A, UBLCP1, GAR1, FDXR, PIP4K2C, EXOSC6, KPNA6, ZC3H11A, NKAP, GTF2E2, HK1, PUS10, PHGDH, GNL2, ZNF888, WDR5, AKAP17A, STIP1, PFN1, LARP7, DDX18, EIF4H, TIMM50, ACTL6A, IARS1, CDCA5, STAT5B, NONO, YARS1, TFIP11, GTF3C4, EEF1D, SRSF3, RPL15, GPKOW, DENR, HMBS, TRA2B, PAF1, HADH, PRPF31, ACAT1, SET, HBG1, REXO4, ATRIP, TUBB, RPL10, CENPU, DUSP11, CHD3, SLC25A3, CENPI, KPNA1, ZNF746, CKAP2L, RSL1D1, BZW1, CENPV, SNRNP40, RIC8A, UTP20, MPHOSPH10, RBM39, SMCHD1, KHDRBS1, RPL35, SAP30, PABPN1, SRRM2, WRN, PPP2R5C, RAVER1, MORC3, RPA1, DHX8, CYC1, DHX9, PSMD1, TDP2, RRP8, UPF3B, RPL6, CSNK2A2, WDR74, RTF1, UTP25, TCOF1, RPL21, PDS5A, HNRNPM, EIF3M, POLR2E, SENP3, ARID3A, COPA, NUP160, TIMELESS, GART, ATP5MF, EXOSC7, DCAF13, ZNF207, VARS1, XRCC5, TRIM33, CMAS, CDK2, RPL27A, ERI1, IQGAP1, CCT8, VCP, ERCC2, MTHFD1, ACLY, PAK4, KRT1, LIG1, ILF3, PSMD12, CENPK, SCAF1, PSMD8, UROD, KIF2C, POLR1A, H3C15, CENPC, EIF4A3, RRP9, NGDN, RPL3, CPSF2, NPLOC4, GTF2H3, CLK1, MED23, COPB2, ESS2, VPS29, RRP7A, ORC4, POLDIP3, RPLP1, MCM10, SRFBP1, CACYBP, NPM3, IK, EIF3A, H2AC6, LRWD1, SUB1, HSPA5, CDCA8, SF3A1, ORC1, HEATR3, METAP1, GTF2H1, PFKP, CCNB1, SRP68, LIN28B, ANAPC7, NOC4L, STUB1, C8orf33, ECT2, WDR12, NVL, RPL7, UTP11, RAD21, HCFC1, FANCD2, ACTG1, NCAPD2, GFI1B, RBBP7, VPS35, SRSF10, SF3A2, PPIP5K2, RPS15, INTS1, AFF1, ACO2, FKBP5, DDX51, TCEA1, DHX33, STAT1, NSD2, H1-4, COMT, PSMA5, MDC1, MTCH2, FH, PSPC1, HSPA8, WDR46, RPS23, EIF4E2, RPL36, MAPK14, CTNNBL1, DIS3, ETF1, FTSJ3, ZNF701, AFG2A, RFC5, PARP1, PTGES3, PPAN, RNH1, SNRPD1, PRDX3, CCDC47, MEPCE, CRKL, PPP1CB, TCP1, HMGN2, ISG20L2, CHD2, EIF1AX, AATF, ARPC2, HDAC1, PDIA3, CPSF3, DHX16, RPS19BP1, HASPIN, CCT7, NBN, SF3A3, EEF1G, CCDC86, SBDS, KIF23, HSPA4, RXRB, CCDC59, DDX56, TRIP12, RSL24D1, RPP38, PPA1, FIP1L1, PSMB1, CLNS1A, DST, PAXBP1, RIOX2, RALY, C12orf43, FANCI, EIF3D, SPAST, TXNRD2, MRE11, NUP210, PPP2R1A, EIF5B, IDH3A, EXOSC1, TUBG2, PKM, LUC7L3, IGHMBP2, COIL, ELOA, CDK7, IPO9, RPP40, RPL35A, KRT10, APRT, KRT2, HP1BP3, MCM2, RPS17, SYMPK, CMPK1, UBA6, NUP205, URB2, NOLC1, NOP16, UTP14A, CDK9, MTREX, ZNF48, LIG3, LUC7L2, RACGAP1, DDX6, ELAVL1, GTF2F2, ESYT1, RNPS1, PARP2, SLBP, RPL18A, LARS1, MUS81, RBM15, PCYT1A, BOP1, SMC6, FYTTD1, ZCCHC7, RFC3, UBR5, OLA1, ZBTB14, INTS3, RPL29, INTS14, PDCD2L, GTF2H4, CFAP20, APOBEC3C, PPIE, HAT1, ZNF512, TMPO, PDCD6IP, RBBP6, EZH2, FARSB, MYBBP1A, DNAJB1, HNRNPA3, ACTR2, HNRNPA1, ARHGAP19, PBK, UBA1, CBX3, CACTIN, FBL, IGF2BP1, CAPN1, TARS1, RPL26, HNRNPU, IPO11, ANP32B, USP3, RPL24, DDX54, MLLT1, NPM1, BROX, CHLSN, DDB1, RNPEP, STAG2, HELLS, ABCF1, EIF4G2, HNRNPC, CSNK2B, UNC45A, OGFR, SEC61A1, YY1, BRIX1, HSPE1, HSP90AA1, BUB3, WEE1, PHIP, DCAF1, NASP, MPP1, UHRF1, SLC25A5, ARMC6, C1orf35, SMARCAD1, ACTR3, CWC25, ARPC3, EFTUD2, APEX1, RRP1, HMGA1, SFPQ, PSMD5, RPL22, POLA2, NSA2, NSUN5, SMARCA5, SND1, UTP23, DDX10, UPF1, MFAP1, MAGOH, XRCC6, GAPDH, GTPBP4, EPRS1, FEN1, PHB2, DNAJC7, PSMA3, CS, FASTKD4, PHF6, TEX10, NUDT4, SMARCB1, DHX36, PHF14, RPS25, ATP5F1C, POP4, ATM, HNRNPUL1, KHSRP, NOL7, PRDX2, THOC2, RFC1, SUZ12, NELFA, H2BC21, NXF1, LDHA, RPL10A, PRAME, KRT19, ZC3H18, ZFR, PNKP, RPRD1A, SMARCD2, SMC3, TBCE, GOT2, NOL12, TSNAX, HNRNPAB, CDK1, ANP32E, HSPH1, RPLP0, RPL34, H2AZ2, RUVBL1, COPZ1, TBPL1, POLR1E, NTMT1, CLTC, PSMG2, RPS12, EEF2, NOM1, SRSF7, KPNA4, PUS1, CBX1, CDK11B, AKR1A1, LEO1, RPS11, KIF18A, PLRG1, EXOSC4, SF3B1, SRSF2, PPIB, IMMT, EIF3L, BZW2, LONP1, TPX2, SDHA, UBAC1, H1-5, DDX1, CPSF7, SEC24C, KRT18, CENPB, KIF2A, PPP2R5D, HSPB1, MKI67, ESCO2, SLX9, CDK13, POP1, RPS18, PABPC4, RPS15A, BYSL, DDX23, RTCB, RFC2, NOP10, CORO1C, SPTY2D1, ATR, NOL8, RPS10, RPF2, IWS1, EIF2S2, RPL11, ALDOA, HNRNPL, SMC5, THRAP3, CANX, PMPCA, SNRPA, CUL1, HGH1, MAPRE2, HBZ, PES1, H1-2, ATP5F1B, TAGLN2, GTF2I, HNRNPUL2, PICALM, VIM, OTUB1, DDX24, GOLPH3L, CBS, THOC1, U2AF1, SMARCA4, INCENP, PPIL1, SRSF1, TADA3, URB1, CALR, PSMD2, CCT3, RPL7L1, NAT10, NOP14, IPO4, NHP2, SNRPD2, DNAJA2, RPS3, FAF1, PRMT5, DKC1, GIPC1, NCAPG2, NCBP1, EXOSC3, SNRNP200, SMC1A, PHC2, ORC3, DDX42, EWSR1, KRT8, EIF5, MCM5, HBS1L, CSNK2A1, U2SURP, RPS5, BAZ1A, TBL3, POLR1F, RPL18, YOD1, USP48, ADAR, ACSM3, ORC5, PRPF3, DDX55, SURF6, UTP6, POLR1C, COPB1, RACK1, RBM14, RRS1, ZCCHC4, VEZF1, POLD1, DDX39A, TSLIG3B, KDM1A, WDR48, RRP12, PABPC1, CBX2, LLPH, RBM28, LUC7L, PARN, KIF4A, ATP5PO, POLD3, HNRNPH3, PPID, TTLL12, PGD, RAD50, HNRNPD, PFAS, NOL11, MRTO4, DIAPH1, DDX47, RBBP4, YWHAG, PPP1CA, RPL13, GNL3L, HMGB1, STAT3, PWP2, NELFB, HSD17B10, NIP7, TKT, C11orf98, KRT9, NLE1, DAXX, RECQL5, CCNT1, RPS8, ARRB1, NCAPD3, UBA2, MCM7, SRSF5, CBX5, RANBP1, HNRNPF, CKAP5, RPS4X, ZNF24, HMGN4, TENT4B, VDAC1, PCBP1, DYNLL1, GTF3C5, DDX39B, MCM4, PBRM1, BCCIP, DDX52, RPL19, AQR, RPS16, EEF1A1, SNRPD3, RBM12, CLIC2, ALKBH5, MDN1, CIRBP, SRSF11, RRP1B, XPO5, RRP15, CCNL2, SEC23B, H3-3A, CCAR1, PPIL2, GANAB, C19orf47, SMU1, NOP56, CHD4, DHX37, LRRC47, RNASEH2B, CMSS1, EIF3K, CFAP298, PTBP1, AK6, CDC7, DDX31, UTP15, CYCS, SDAD1, HEATR1, UCHL5, H2BC14, UBTF, U2AF2, MAP4K4, NMNAT1, ZNF460, CDC5L, AURKB, HNRNPA0, HNRNPA2B1, RPL14, NSD3, PSMD14, DLAT, CAD, MTX2, PRDX1, OAT, BCAS2, MMS19, HPF1, CEBPZ, XRN1, BRD1, AASDHPPT, PPIH, TMA16, GTF2H2, FSAF1, WDR43, LRRC59, ACIN1, DDOST, EIF3F, RSU1, RCC1, EIF3B, EXOSC2, PPIL4, SNRPE, CWF19L2, LENG8, UTP3, NAP1L1, ALYREF, EIF2A, DHX15, RPL17, PELP1, TUBB8, UBXN1, DNAAF5, TASP1, CENPP, LRRC41, TOP1, TGM2, ACOT13, NOC2L, RPL9, RUVBL2, GSTK1, RSBN1, HIC2, SPOUT1, CCT5, PGPEP1, SRBD1, SLTM, TUBA1B, WRNIP1, RFC4, HJURP, WDR55, ETFA, IDH2, CDC45, EYA3, PSIP1, UAP1, SRRM1, HSPA1B, PRPF38A, SUMO2, TRIM41, TNPO3, CCNH, YWHAB, GATA1, APTX, H4C1, STRBP, PAK1IP1, FAM50A, UBE2I, ORC2, YWHAZ, AAMP, HDAC2, NSUN2, RBM19, FASN, DDX50
